Gene lists read by software from the paper's tables and supplementary files (Rummagene). Names were converted to human gene symbols, whatever the organism studied; row order is not kept.

Genes (8): CRISPLD2 B3GNT9 CORO6 TAP1 KBTBD13 SIM2 DUSP8 TMEM158
Column: 41467_2020_17305_MOESM5_ESM.xlsx-Sup_Data_5_Gene_sets-Unnamed_85
Caption: e.g., heart development. These gene sets are listed for each tissue in Supplementary Data **5a**  Supplementary Data 5

Genes (8): ELAVL2 SIX2 CPLX2 CRTC3 B4GALNT3 TBXA2R KCNA4 TTPA
Column: 41467_2020_17305_MOESM5_ESM.xlsx-Sup_Data_5_Gene_sets-Unnamed_86
Caption: e.g., heart development. These gene sets are listed for each tissue in Supplementary Data **5a**  Supplementary Data 5

Genes (7): ELAVL3 CRYL1 TEKT3 KCNA5 TUBA8 CPVL SLC12A8
Column: 41467_2020_17305_MOESM5_ESM.xlsx-Sup_Data_5_Gene_sets-Unnamed_87
Caption: e.g., heart development. These gene sets are listed for each tissue in Supplementary Data **5a**  Supplementary Data 5

Genes (7): BAHD1 KCNJ4 UBE2QL1 CPZ SLC38A3 TESC ELAVL4
Column: 41467_2020_17305_MOESM5_ESM.xlsx-Sup_Data_5_Gene_sets-Unnamed_88
Caption: e.g., heart development. These gene sets are listed for each tissue in Supplementary Data **5a**  Supplementary Data 5

Genes (7): EML2 BAIAP3 KCNJ5 VAX2 TMC5 SLC8A3 CR1L
Column: 41467_2020_17305_MOESM5_ESM.xlsx-Sup_Data_5_Gene_sets-Unnamed_89
Caption: e.g., heart development. These gene sets are listed for each tissue in Supplementary Data **5a**  Supplementary Data 5

Genes (8): EPB41L1 SLCO5A1 CRH WNT5B CTDSP1 TMEM229A BARX2 KCNK6
Column: 41467_2020_17305_MOESM5_ESM.xlsx-Sup_Data_5_Gene_sets-Unnamed_90
Caption: e.g., heart development. These gene sets are listed for each tissue in Supplementary Data **5a**  Supplementary Data 5

Genes (8): EPHA5 SPIB KCNQ1 CRYM CUEDC1 TMEM229B BATF3 ZFR2
Column: 41467_2020_17305_MOESM5_ESM.xlsx-Sup_Data_5_Gene_sets-Unnamed_91
Caption: e.g., heart development. These gene sets are listed for each tissue in Supplementary Data **5a**  Supplementary Data 5

Genes (7): CYS1 KCNQ5 EPHA6 BCL2L10 ZNF536 TNFRSF18 STK3
Column: 41467_2020_17305_MOESM5_ESM.xlsx-Sup_Data_5_Gene_sets-Unnamed_92
Caption: e.g., heart development. These gene sets are listed for each tissue in Supplementary Data **5a**  Supplementary Data 5

Genes (8): TNFRSF1B ZNF565 DACH1 SVEP1 MYORG CXCL5 EPHB1 BCL3
Column: 41467_2020_17305_MOESM5_ESM.xlsx-Sup_Data_5_Gene_sets-Unnamed_93
Caption: e.g., heart development. These gene sets are listed for each tissue in Supplementary Data **5a**  Supplementary Data 5

Genes (7): BCL6B TFAP2C DCHS1 EPHX3 TRH CYP4F22 LAD1
Column: 41467_2020_17305_MOESM5_ESM.xlsx-Sup_Data_5_Gene_sets-Unnamed_94
Caption: e.g., heart development. These gene sets are listed for each tissue in Supplementary Data **5a**  Supplementary Data 5

Genes (7): DCLK2 BHLHE22 CYP4X1 LGI2 TLL1 FAAH TRIM47
Column: 41467_2020_17305_MOESM5_ESM.xlsx-Sup_Data_5_Gene_sets-Unnamed_95
Caption: e.g., heart development. These gene sets are listed for each tissue in Supplementary Data **5a**  Supplementary Data 5

Genes (7): ZBTB42 DDAH1 BHLHE40 TTLL10 DENND2C FAM120B LRRTM3
Column: 41467_2020_17305_MOESM5_ESM.xlsx-Sup_Data_5_Gene_sets-Unnamed_96
Caption: e.g., heart development. These gene sets are listed for each tissue in Supplementary Data **5a**  Supplementary Data 5

Genes (7): DENND6B DENND2D FAM131B UGT8 MAMDC2 BHLHE41 ZDBF2
Column: 41467_2020_17305_MOESM5_ESM.xlsx-Sup_Data_5_Gene_sets-Unnamed_97
Caption: e.g., heart development. These gene sets are listed for each tissue in Supplementary Data **5a**  Supplementary Data 5

Genes (6): DGKK DES PYM1 BIK RETREG1 ZFP42
Column: 41467_2020_17305_MOESM5_ESM.xlsx-Sup_Data_5_Gene_sets-Unnamed_98
Caption: e.g., heart development. These gene sets are listed for each tissue in Supplementary Data **5a**  Supplementary Data 5

Genes (5): DIRAS1 NALF2 GSDME MELTF BMP8B
Column: 41467_2020_17305_MOESM5_ESM.xlsx-Sup_Data_5_Gene_sets-Unnamed_99
Caption: e.g., heart development. These gene sets are listed for each tissue in Supplementary Data **5a**  Supplementary Data 5

Genes (5): BSPRY MIXL1 DLL1 DNAAF3 FAM47E-STBD1
Column: 41467_2020_17305_MOESM5_ESM.xlsx-Sup_Data_5_Gene_sets-Unnamed_102
Caption: e.g., heart development. These gene sets are listed for each tissue in Supplementary Data **5a**  Supplementary Data 5

Genes (5): FBLL1 MT1E BTC DOK6 DNAH10
Column: 41467_2020_17305_MOESM5_ESM.xlsx-Sup_Data_5_Gene_sets-Unnamed_103
Caption: e.g., heart development. These gene sets are listed for each tissue in Supplementary Data **5a**  Supplementary Data 5

Genes (5): FGF14 MYOCD JHY DOCK8 DUSP15
Column: 41467_2020_17305_MOESM5_ESM.xlsx-Sup_Data_5_Gene_sets-Unnamed_105
Caption: e.g., heart development. These gene sets are listed for each tissue in Supplementary Data **5a**  Supplementary Data 5

Genes (5): EFNA1 FRMD3 INSYN1 DPF3 NFIC
Column: 41467_2020_17305_MOESM5_ESM.xlsx-Sup_Data_5_Gene_sets-Unnamed_108
Caption: e.g., heart development. These gene sets are listed for each tissue in Supplementary Data **5a**  Supplementary Data 5

Genes (5): DRD5 NKX2-5 FUT9 EFNB1 C17orf107
Column: 41467_2020_17305_MOESM5_ESM.xlsx-Sup_Data_5_Gene_sets-Unnamed_109
Caption: e.g., heart development. These gene sets are listed for each tissue in Supplementary Data **5a**  Supplementary Data 5

Genes (5): GAD2 NPAS2 EGFR DSCAM EPOP
Column: 41467_2020_17305_MOESM5_ESM.xlsx-Sup_Data_5_Gene_sets-Unnamed_110
Caption: e.g., heart development. These gene sets are listed for each tissue in Supplementary Data **5a**  Supplementary Data 5

Genes (5): PEAK3 DTX1 NPDC1 EHBP1L1 GALNTL6
Column: 41467_2020_17305_MOESM5_ESM.xlsx-Sup_Data_5_Gene_sets-Unnamed_111
Caption: e.g., heart development. These gene sets are listed for each tissue in Supplementary Data **5a**  Supplementary Data 5

Genes (5): ELF4 C1orf115 NPNT GBX2 DUSP9
Column: 41467_2020_17305_MOESM5_ESM.xlsx-Sup_Data_5_Gene_sets-Unnamed_112
Caption: e.g., heart development. These gene sets are listed for each tissue in Supplementary Data **5a**  Supplementary Data 5

Genes (5): CFAP276 NPTXR GLB1L2 MIDEAS DYSF
Column: 41467_2020_17305_MOESM5_ESM.xlsx-Sup_Data_5_Gene_sets-Unnamed_113
Caption: e.g., heart development. These gene sets are listed for each tissue in Supplementary Data **5a**  Supplementary Data 5

Genes (5): NXPH2 ENOX1 FNDC10 GNAO1 EGFLAM
Column: 41467_2020_17305_MOESM5_ESM.xlsx-Sup_Data_5_Gene_sets-Unnamed_115
Caption: e.g., heart development. These gene sets are listed for each tissue in Supplementary Data **5a**  Supplementary Data 5

Genes (5): ELOVL2 GNG4 OLFML2A ENTPD3 C1orf53
Column: 41467_2020_17305_MOESM5_ESM.xlsx-Sup_Data_5_Gene_sets-Unnamed_116
Caption: e.g., heart development. These gene sets are listed for each tissue in Supplementary Data **5a**  Supplementary Data 5

Genes (5): GPR149 C1QL1 EML2 OSBPL3 EPAS1
Column: 41467_2020_17305_MOESM5_ESM.xlsx-Sup_Data_5_Gene_sets-Unnamed_117
Caption: e.g., heart development. These gene sets are listed for each tissue in Supplementary Data **5a**  Supplementary Data 5

Genes (5): EPB41 PCDHB1 C1QTNF1 EPHA4 GPR176
Column: 41467_2020_17305_MOESM5_ESM.xlsx-Sup_Data_5_Gene_sets-Unnamed_118
Caption: e.g., heart development. These gene sets are listed for each tissue in Supplementary Data **5a**  Supplementary Data 5

Genes (5): EPB41L3 PDGFB ADGRV1 EPHA6 C2CD4A
Column: 41467_2020_17305_MOESM5_ESM.xlsx-Sup_Data_5_Gene_sets-Unnamed_119
Caption: e.g., heart development. These gene sets are listed for each tissue in Supplementary Data **5a**  Supplementary Data 5

Genes (5): EPHB3 PDZD2 C2CD4B GREB1L EPHX3
Column: 41467_2020_17305_MOESM5_ESM.xlsx-Sup_Data_5_Gene_sets-Unnamed_120
Caption: e.g., heart development. These gene sets are listed for each tissue in Supplementary Data **5a**  Supplementary Data 5

Genes (5): C2CD4D PLCL1 ESRRB EPO GRIA2
Column: 41467_2020_17305_MOESM5_ESM.xlsx-Sup_Data_5_Gene_sets-Unnamed_121
Caption: e.g., heart development. These gene sets are listed for each tissue in Supplementary Data **5a**  Supplementary Data 5

Genes (5): PLCXD3 ERAS CIMIP5 GRIA4 ETV5
Column: 41467_2020_17305_MOESM5_ESM.xlsx-Sup_Data_5_Gene_sets-Unnamed_122
Caption: e.g., heart development. These gene sets are listed for each tissue in Supplementary Data **5a**  Supplementary Data 5

Genes (5): GRM3 PLEKHA2 ERN2 FAM110D C2orf72
Column: 41467_2020_17305_MOESM5_ESM.xlsx-Sup_Data_5_Gene_sets-Unnamed_123
Caption: e.g., heart development. These gene sets are listed for each tissue in Supplementary Data **5a**  Supplementary Data 5

Genes (5): HCRT ESAM FAM131C C3orf52 PLXDC1
Column: 41467_2020_17305_MOESM5_ESM.xlsx-Sup_Data_5_Gene_sets-Unnamed_124
Caption: e.g., heart development. These gene sets are listed for each tissue in Supplementary Data **5a**  Supplementary Data 5

Genes (5): C3orf80 FAM222A ETNPPL HECW1 PLXNA4
Column: 41467_2020_17305_MOESM5_ESM.xlsx-Sup_Data_5_Gene_sets-Unnamed_125
Caption: e.g., heart development. These gene sets are listed for each tissue in Supplementary Data **5a**  Supplementary Data 5

Genes (5): EXOC3L4 PODN HES6 C6orf132 FAM89A
Column: 41467_2020_17305_MOESM5_ESM.xlsx-Sup_Data_5_Gene_sets-Unnamed_127
Caption: e.g., heart development. These gene sets are listed for each tissue in Supplementary Data **5a**  Supplementary Data 5

Genes (5): FAT4 POPDC3 FA2H C6orf141 HID1
Column: 41467_2020_17305_MOESM5_ESM.xlsx-Sup_Data_5_Gene_sets-Unnamed_128
Caption: e.g., heart development. These gene sets are listed for each tissue in Supplementary Data **5a**  Supplementary Data 5

Genes (5): PPARGC1B HPCAL4 FBLN7 C8orf34 FAAH
Column: 41467_2020_17305_MOESM5_ESM.xlsx-Sup_Data_5_Gene_sets-Unnamed_129
Caption: e.g., heart development. These gene sets are listed for each tissue in Supplementary Data **5a**  Supplementary Data 5

Genes (5): HSPA12A ERFE FBN1 PPM1J AJM1
Column: 41467_2020_17305_MOESM5_ESM.xlsx-Sup_Data_5_Gene_sets-Unnamed_130
Caption: e.g., heart development. These gene sets are listed for each tissue in Supplementary Data **5a**  Supplementary Data 5

Genes (5): FBXL14 IGFBPL1 CA12 SHISAL2A PPP1R3G
Column: 41467_2020_17305_MOESM5_ESM.xlsx-Sup_Data_5_Gene_sets-Unnamed_132
Caption: e.g., heart development. These gene sets are listed for each tissue in Supplementary Data **5a**  Supplementary Data 5

Genes (5): FGF9 PROB1 FAM20A ILDR2 CA8
Column: 41467_2020_17305_MOESM5_ESM.xlsx-Sup_Data_5_Gene_sets-Unnamed_134
Caption: e.g., heart development. These gene sets are listed for each tissue in Supplementary Data **5a**  Supplementary Data 5

Genes (5): FGFR3 CABLES1 RAMP1 CALHM6 INA
Column: 41467_2020_17305_MOESM5_ESM.xlsx-Sup_Data_5_Gene_sets-Unnamed_135
Caption: e.g., heart development. These gene sets are listed for each tissue in Supplementary Data **5a**  Supplementary Data 5

Genes (5): FJX1 CABP7 IQSEC1 TENT5C RASD2
Column: 41467_2020_17305_MOESM5_ESM.xlsx-Sup_Data_5_Gene_sets-Unnamed_136
Caption: e.g., heart development. These gene sets are listed for each tissue in Supplementary Data **5a**  Supplementary Data 5

Genes (5): RASSF5 FLNC CACNA1C JPH4 FBP1
Column: 41467_2020_17305_MOESM5_ESM.xlsx-Sup_Data_5_Gene_sets-Unnamed_138
Caption: e.g., heart development. These gene sets are listed for each tissue in Supplementary Data **5a**  Supplementary Data 5

Genes (5): FBXO39 CACNA1D RBM20 KCNC1 FLRT2
Column: 41467_2020_17305_MOESM5_ESM.xlsx-Sup_Data_5_Gene_sets-Unnamed_139
Caption: e.g., heart development. These gene sets are listed for each tissue in Supplementary Data **5a**  Supplementary Data 5

Genes (5): KCNJ10 FNDC5 RBM24 CACNA2D1 FBXO41
Column: 41467_2020_17305_MOESM5_ESM.xlsx-Sup_Data_5_Gene_sets-Unnamed_140
Caption: e.g., heart development. These gene sets are listed for each tissue in Supplementary Data **5a**  Supplementary Data 5

Genes (5): FGF16 CACNG4 KCNJ6 RBP7 FOSL2
Column: 41467_2020_17305_MOESM5_ESM.xlsx-Sup_Data_5_Gene_sets-Unnamed_141
Caption: e.g., heart development. These gene sets are listed for each tissue in Supplementary Data **5a**  Supplementary Data 5

Genes (5): CADPS KCNQ3 FOXJ1 FGF20 RCAN2
Column: 41467_2020_17305_MOESM5_ESM.xlsx-Sup_Data_5_Gene_sets-Unnamed_142
Caption: e.g., heart development. These gene sets are listed for each tissue in Supplementary Data **5a**  Supplementary Data 5

Genes (5): CFAP92 FHDC1 CALCB FOXP4 REEP1
Column: 41467_2020_17305_MOESM5_ESM.xlsx-Sup_Data_5_Gene_sets-Unnamed_143
Caption: e.g., heart development. These gene sets are listed for each tissue in Supplementary Data **5a**  Supplementary Data 5

Genes (5): FOXA1 CALY FZD1 ELAPOR1 RIMKLA
Column: 41467_2020_17305_MOESM5_ESM.xlsx-Sup_Data_5_Gene_sets-Unnamed_144
Caption: e.g., heart development. These gene sets are listed for each tissue in Supplementary Data **5a**  Supplementary Data 5

Genes (5): CAMKK1 KIF1A RRAD FRMPD4 GABRE
Column: 41467_2020_17305_MOESM5_ESM.xlsx-Sup_Data_5_Gene_sets-Unnamed_146
Caption: e.g., heart development. These gene sets are listed for each tissue in Supplementary Data **5a**  Supplementary Data 5

Genes (5): FRRS1L RYR2 CAMSAP3 KIF5A GADD45B
Column: 41467_2020_17305_MOESM5_ESM.xlsx-Sup_Data_5_Gene_sets-Unnamed_147
Caption: e.g., heart development. These gene sets are listed for each tissue in Supplementary Data **5a**  Supplementary Data 5

Genes (5): SCN5A CASKIN1 GALNT10 KLF8 FTCDNL1
Column: 41467_2020_17305_MOESM5_ESM.xlsx-Sup_Data_5_Gene_sets-Unnamed_148
Caption: e.g., heart development. These gene sets are listed for each tissue in Supplementary Data **5a**  Supplementary Data 5

Genes (5): CASR GAB3 KLHL1 GATA6 SH2D3A
Column: 41467_2020_17305_MOESM5_ESM.xlsx-Sup_Data_5_Gene_sets-Unnamed_149
Caption: e.g., heart development. These gene sets are listed for each tissue in Supplementary Data **5a**  Supplementary Data 5

Genes (5): GDF6 GABRA1 SHD KLHL35 CASZ1
Column: 41467_2020_17305_MOESM5_ESM.xlsx-Sup_Data_5_Gene_sets-Unnamed_150
Caption: e.g., heart development. These gene sets are listed for each tissue in Supplementary Data **5a**  Supplementary Data 5

Genes (5): CBLN1 GALNT6 SLC16A12 KLRD1 GDNF
Column: 41467_2020_17305_MOESM5_ESM.xlsx-Sup_Data_5_Gene_sets-Unnamed_151
Caption: e.g., heart development. These gene sets are listed for each tissue in Supplementary Data **5a**  Supplementary Data 5

Genes (5): GDPD5 SLFN13 GALR3 CBR3 KSR2
Column: 41467_2020_17305_MOESM5_ESM.xlsx-Sup_Data_5_Gene_sets-Unnamed_152
Caption: e.g., heart development. These gene sets are listed for each tissue in Supplementary Data **5a**  Supplementary Data 5

Genes (5): MCUB SPAG1 GATA4 GFOD1 KY
Column: 41467_2020_17305_MOESM5_ESM.xlsx-Sup_Data_5_Gene_sets-Unnamed_153
Caption: e.g., heart development. These gene sets are listed for each tissue in Supplementary Data **5a**  Supplementary Data 5

Genes (5): CCDC166 GCGR GFRA1 SPEG LAMP5
Column: 41467_2020_17305_MOESM5_ESM.xlsx-Sup_Data_5_Gene_sets-Unnamed_154
Caption: e.g., heart development. These gene sets are listed for each tissue in Supplementary Data **5a**  Supplementary Data 5

Genes (5): GJD3 LBX1 SPHKAP GHR CCDC184
Column: 41467_2020_17305_MOESM5_ESM.xlsx-Sup_Data_5_Gene_sets-Unnamed_155
Caption: e.g., heart development. These gene sets are listed for each tissue in Supplementary Data **5a**  Supplementary Data 5

Genes (5): SPON1 GLT1D1 GLIPR2 CCDC38 LEMD1
Column: 41467_2020_17305_MOESM5_ESM.xlsx-Sup_Data_5_Gene_sets-Unnamed_156
Caption: e.g., heart development. These gene sets are listed for each tissue in Supplementary Data **5a**  Supplementary Data 5

Genes (5): GLIS3 GLTPD2 SPTB LGI2 BICDL1
Column: 41467_2020_17305_MOESM5_ESM.xlsx-Sup_Data_5_Gene_sets-Unnamed_157
Caption: e.g., heart development. These gene sets are listed for each tissue in Supplementary Data **5a**  Supplementary Data 5

Genes (5): LHX1 GMPR BICDL2 STAT5A GNG13
Column: 41467_2020_17305_MOESM5_ESM.xlsx-Sup_Data_5_Gene_sets-Unnamed_158
Caption: e.g., heart development. These gene sets are listed for each tissue in Supplementary Data **5a**  Supplementary Data 5

Genes (5): LHX5 STC2 GPC5 GNAZ CCDC78
Column: 41467_2020_17305_MOESM5_ESM.xlsx-Sup_Data_5_Gene_sets-Unnamed_159
Caption: e.g., heart development. These gene sets are listed for each tissue in Supplementary Data **5a**  Supplementary Data 5

Genes (5): STX11 LMTK3 ADGRA2 CCDC88B GPR139
Column: 41467_2020_17305_MOESM5_ESM.xlsx-Sup_Data_5_Gene_sets-Unnamed_160
Caption: e.g., heart development. These gene sets are listed for each tissue in Supplementary Data **5a**  Supplementary Data 5

Genes (5): SYNDIG1 GPR39 GPR26 CCKBR PLPPR4
Column: 41467_2020_17305_MOESM5_ESM.xlsx-Sup_Data_5_Gene_sets-Unnamed_161
Caption: e.g., heart development. These gene sets are listed for each tissue in Supplementary Data **5a**  Supplementary Data 5

Genes (5): SYT9 CCNI2 PLPPR5 GREB1L GPX7
Column: 41467_2020_17305_MOESM5_ESM.xlsx-Sup_Data_5_Gene_sets-Unnamed_162
Caption: e.g., heart development. These gene sets are listed for each tissue in Supplementary Data **5a**  Supplementary Data 5

Genes (5): LRFN2 TBC1D1 GRHL1 TAMALIN CCNO
Column: 41467_2020_17305_MOESM5_ESM.xlsx-Sup_Data_5_Gene_sets-Unnamed_163
Caption: e.g., heart development. These gene sets are listed for each tissue in Supplementary Data **5a**  Supplementary Data 5

Genes (5): GRHL3 LRP1B GRIK4 TBX20 CCR10
Column: 41467_2020_17305_MOESM5_ESM.xlsx-Sup_Data_5_Gene_sets-Unnamed_164
Caption: e.g., heart development. These gene sets are listed for each tissue in Supplementary Data **5a**  Supplementary Data 5

Genes (5): CCSER1 GRM2 GRK6 TBX5 LRP2
Column: 41467_2020_17305_MOESM5_ESM.xlsx-Sup_Data_5_Gene_sets-Unnamed_165
Caption: e.g., heart development. These gene sets are listed for each tissue in Supplementary Data **5a**  Supplementary Data 5

Genes (5): GRM5 LRRC10B GUCY1A1 CD14 THBD
Column: 41467_2020_17305_MOESM5_ESM.xlsx-Sup_Data_5_Gene_sets-Unnamed_166
Caption: e.g., heart development. These gene sets are listed for each tissue in Supplementary Data **5a**  Supplementary Data 5

Genes (5): GRM6 LRRC7 H1-0 CD34 TLL1
Column: 41467_2020_17305_MOESM5_ESM.xlsx-Sup_Data_5_Gene_sets-Unnamed_167
Caption: e.g., heart development. These gene sets are listed for each tissue in Supplementary Data **5a**  Supplementary Data 5

Genes (5): LRRN2 GSAP TM6SF1 CD40 MACROH2A2
Column: 41467_2020_17305_MOESM5_ESM.xlsx-Sup_Data_5_Gene_sets-Unnamed_168
Caption: e.g., heart development. These gene sets are listed for each tissue in Supplementary Data **5a**  Supplementary Data 5

Genes (5): LRRTM3 GSG1L HAND2 TMEM102 CD44
Column: 41467_2020_17305_MOESM5_ESM.xlsx-Sup_Data_5_Gene_sets-Unnamed_169
Caption: e.g., heart development. These gene sets are listed for each tissue in Supplementary Data **5a**  Supplementary Data 5

Genes (5): HAPLN4 HES4 LUZP2 CD8A TMEM163
Column: 41467_2020_17305_MOESM5_ESM.xlsx-Sup_Data_5_Gene_sets-Unnamed_170
Caption: e.g., heart development. These gene sets are listed for each tissue in Supplementary Data **5a**  Supplementary Data 5

Genes (5): CD9 TMEM176A HBA1 LY6H HEY1
Column: 41467_2020_17305_MOESM5_ESM.xlsx-Sup_Data_5_Gene_sets-Unnamed_171
Caption: e.g., heart development. These gene sets are listed for each tissue in Supplementary Data **5a**  Supplementary Data 5

Genes (5): HEYL TMEM176B HBA2 LYPD1 CDCP1
Column: 41467_2020_17305_MOESM5_ESM.xlsx-Sup_Data_5_Gene_sets-Unnamed_172
Caption: e.g., heart development. These gene sets are listed for each tissue in Supplementary Data **5a**  Supplementary Data 5

Genes (5): HBQ1 HHAT TMOD1 MAEL CDH23
Column: 41467_2020_17305_MOESM5_ESM.xlsx-Sup_Data_5_Gene_sets-Unnamed_173
Caption: e.g., heart development. These gene sets are listed for each tissue in Supplementary Data **5a**  Supplementary Data 5

Genes (5): TOR4A CDHR3 HBZ HHEX MAMLD1
Column: 41467_2020_17305_MOESM5_ESM.xlsx-Sup_Data_5_Gene_sets-Unnamed_174
Caption: e.g., heart development. These gene sets are listed for each tissue in Supplementary Data **5a**  Supplementary Data 5

Genes (5): CDHR5 MANEAL HHIPL1 TRIM47 HCRT
Column: 41467_2020_17305_MOESM5_ESM.xlsx-Sup_Data_5_Gene_sets-Unnamed_175
Caption: e.g., heart development. These gene sets are listed for each tissue in Supplementary Data **5a**  Supplementary Data 5

Genes (5): CDK5R2 HES6 TRIM9 MAP6 HIC1
Column: 41467_2020_17305_MOESM5_ESM.xlsx-Sup_Data_5_Gene_sets-Unnamed_176
Caption: e.g., heart development. These gene sets are listed for each tissue in Supplementary Data **5a**  Supplementary Data 5

Genes (5): HEY2 HID1 MAPK11 CDKN2A TRPC3
Column: 41467_2020_17305_MOESM5_ESM.xlsx-Sup_Data_5_Gene_sets-Unnamed_177
Caption: e.g., heart development. These gene sets are listed for each tissue in Supplementary Data **5a**  Supplementary Data 5

Genes (5): TTC9 CDKN2B MAPK8IP2 HJV HIVEP3
Column: 41467_2020_17305_MOESM5_ESM.xlsx-Sup_Data_5_Gene_sets-Unnamed_178
Caption: e.g., heart development. These gene sets are listed for each tissue in Supplementary Data **5a**  Supplementary Data 5

Genes (5): UAP1L1 CDS1 HHEX HLX MAPT
Column: 41467_2020_17305_MOESM5_ESM.xlsx-Sup_Data_5_Gene_sets-Unnamed_179
Caption: e.g., heart development. These gene sets are listed for each tissue in Supplementary Data **5a**  Supplementary Data 5

Genes (5): HLA-DQB2 MAST1 CELF4 HOXA1 VIPR2
Column: 41467_2020_17305_MOESM5_ESM.xlsx-Sup_Data_5_Gene_sets-Unnamed_181
Caption: e.g., heart development. These gene sets are listed for each tissue in Supplementary Data **5a**  Supplementary Data 5

Genes (5): ARHGAP45 MCCC1 CELSR3 HOXA2 VSTM2L
Column: 41467_2020_17305_MOESM5_ESM.xlsx-Sup_Data_5_Gene_sets-Unnamed_182
Caption: e.g., heart development. These gene sets are listed for each tissue in Supplementary Data **5a**  Supplementary Data 5

Genes (5): HNF4G VWC2 HOXA3 CEP170B MDGA2
Column: 41467_2020_17305_MOESM5_ESM.xlsx-Sup_Data_5_Gene_sets-Unnamed_183
Caption: e.g., heart development. These gene sets are listed for each tissue in Supplementary Data **5a**  Supplementary Data 5

Genes (5): WNT5B HOXA4 MEIS3 HOXB1 CERKL
Column: 41467_2020_17305_MOESM5_ESM.xlsx-Sup_Data_5_Gene_sets-Unnamed_184
Caption: e.g., heart development. These gene sets are listed for each tissue in Supplementary Data **5a**  Supplementary Data 5

Genes (5): CFD HPCA WT1 HOXA5 MFSD6
Column: 41467_2020_17305_MOESM5_ESM.xlsx-Sup_Data_5_Gene_sets-Unnamed_185
Caption: e.g., heart development. These gene sets are listed for each tissue in Supplementary Data **5a**  Supplementary Data 5

Genes (5): CFTR ZBTB42 MGAT5B HOXB2 HPSE
Column: 41467_2020_17305_MOESM5_ESM.xlsx-Sup_Data_5_Gene_sets-Unnamed_186
Caption: e.g., heart development. These gene sets are listed for each tissue in Supplementary Data **5a**  Supplementary Data 5

Genes (5): MMP17 ZBTB46 HOXB3 HSPA6 CGB7
Column: 41467_2020_17305_MOESM5_ESM.xlsx-Sup_Data_5_Gene_sets-Unnamed_187
Caption: e.g., heart development. These gene sets are listed for each tissue in Supplementary Data **5a**  Supplementary Data 5

Genes (5): HTR1E CHDH MYO5A ZNF296 HOXB4
Column: 41467_2020_17305_MOESM5_ESM.xlsx-Sup_Data_5_Gene_sets-Unnamed_188
Caption: e.g., heart development. These gene sets are listed for each tissue in Supplementary Data **5a**  Supplementary Data 5

Genes (5): ZNF638 CHGA NALCN HOXB5 HTRA4
Column: 41467_2020_17305_MOESM5_ESM.xlsx-Sup_Data_5_Gene_sets-Unnamed_189
Caption: e.g., heart development. These gene sets are listed for each tissue in Supplementary Data **5a**  Supplementary Data 5

Paper: PMC7413392 (part 2 of 2)
